Gene lists read by software from the paper's tables and supplementary files (Rummagene). Names were converted to human gene symbols, whatever the organism studied; row order is not kept.

Genes (6): ATP5PF, F2, F3, F5, F7, F8
Column: 10479_2021_Article_4240.nxml--Unnamed_4
Caption: The resilience score obtained for both producing and consuming states. are shown in Table **3**  Resilience scores for potential sites in producing and consuming statesF1F2F3F4F5F6F7F8

Paper: PMC8491605
